Paper: PMC12150934
Source: Rummagene, which extracts columns of genes from supplementary tables. Genes are given as human symbols even where the study used another organism, and not in the table's order.

Column: medi-104-e42591-s004.xlsx-Sheet1-Unnamed_11
Genes (41): VWF, TSPAN15, AMBRA1, F2, UQCC6, BCDIN3D, BDNF, SLC44A2, ELP3, OR9Q1, CMKLR2, SYK, TMEM18, GRK5, SEC16B, GPR61, F5, ADCY3, F10, GNPDA2, STAB2, GFI1B, CATSPERB, VAV2, FGG, NEGR1, GPR139, NTMT2, FTO, HLA-B, F11, CCN2, PROCR, PLEK, MC4R, PRRX1, LRP4, OLFM4, ATP1B1, SLC39A8, PLCG2
